Paper: PMC5015943
Gene lists read by software from the paper's tables and supplementary files (Rummagene). Names were converted to human gene symbols, whatever the organism studied; row order is not kept.

Column: 2857.nxml--Unnamed_0
Caption: inflammation (Kelada et al. 2014; Rutledge et al. 2014) as well as baseline PC150 (**Table 2**)  Correlations between final and delta PC150 values with markers of inflammationaBaseline PC150Final PC150NeutrophilsEosinophilsMacrophagesLymphocytesIL-4IL-5IL-6IL-10IL-13MCP1CCL11CXCL1CXCL10TIMP1IgEIgG1
Genes (10): CCL2, CCL11, CXCL10, IL10, IL4, IL13, IL5, IL6, TIMP1, CXCL1
